Paper: PMC5154502
Source: Rummagene, which extracts columns of genes from supplementary tables. Genes are given as human symbols even where the study used another organism, and not in the table's order.

Column: pmed.1002197.s025.xlsx-deepseq-pyclone-citup-results_t-Unnamed_5
Caption: comparative analysis of the clonal structure of T1 and T2 samples (S1 Supporting Appendix; **S4 Table**)  Targeted deep amplicon sequencing, PyClone, and Citup results.(XLSX)  Click here for additional data file
Genes (1531): AASDH, AATF, ABCA12, ABCA13, ABCA3, ABCB8, ABCC10, ABCC12, ABCC8, ABCG2, ABCG5, ABI3BP, ABL1, ABL2, ABLIM3, ACAP2, ACBD6, ACER3, ACO1, ACP1, ACSBG2, ACSS1, ACSS3, ACTL7B, ACYP2, ADAM12, ADAM32, ADAMTS10, ADAMTS17, ADAMTS19, ADAMTS9, ADAMTSL1, ADCY2, ADCY6, ADCY8, ADGRA3, ADGRE2, ADGRF4, ADGRF5, ADGRG6, ADGRL2, ADGRL3, ADGRV1, ADIG, ADRB1, ADTRP, AFF1, AFF3, AGAP1, AGBL1, AGBL2, AGBL3, AGBL4, AGGF1, AGK, AGPAT3, AHNAK, AHNAK2, AKAP11, AKAP6, AKR1C1, ALDH1A2, ALMS1, ALPK1, AMDHD1, AMER3, AMPH, ANK2, ANKAR, ANKHD1, ANKRD10, ANKRD36, ANKS1B, ANKUB1, ANO2, ANO5, ANPEP, ANXA3, AOX1, AP2A1, AP2B1, APCDD1, APOB, AQP8, ARAP1, ARHGAP17, ARHGAP28, ARHGAP42, ARHGEF1, ARHGEF10, ARHGEF28, ARHGEF33, ARHGEF4, ARID1A, ARID1B, ARID4B, ARL2, ARL5B, ARPP21, ARRB1, ARRDC4, ASIC2, ASPA, ASPH, ASTN1, ASXL3, ATF2, ATG16L2, ATG9B, ATMIN, ATOSB, ATP11A, ATP13A2, ATP2B4, ATP5ME, ATP6V0A1, ATP6V0A4, ATP6V0D2, ATP6V1B2, ATP6V1C2, ATP8A2, ATP9A, ATP9B, ATXN2L, AUTS2, B2M, BANK1, BCAR3, BCHE, BCL10, BCL2, BCL6, BCL7A, BCR, BDKRB2, BDP1, BIRC3, BIRC6, BLK, BMERB1, BMP5, BMPER, BNC2, BNIPL, BOLL, BRD1, BRINP3, BRPF3, BRSK2, BTBD16, BTD, BTG1, BTG3, C10orf90, C1orf174, C20orf96, C2orf78, C5orf15, C5orf22, C6, CA10, CABIN1, CACNA1D, CACNA1G, CACNA1I, CACNA2D1, CACNA2D3, CADM1, CADM2, CADM3, CADPS2, CALCOCO2, CALCR, CALHM4, CAMK1G, CAMK4, CAND1, CAPN10, CAPN8, CARD11, CARD14, CASP8, CAV3, CC2D1B, CCDC102B, CCDC159, CCDC163, CCDC169, CCDC172, CCDC178, CCDC180, CCDC39, CCDC85A, CCDC91, CCER1, CCND3, CCNG1, CCSER1, CD276, CD300LF, CD5, CD58, CD79B, CD8A, CDC50A, CDH10, CDH13, CDH18, CDH19, CDH2, CDH20, CDH4, CDH8, CDIN1, CDK14, CDK5RAP2, CDK8, CDYL2, CELF1, CELF4, CENPL, CEP112, CEP120, CEP128, CEP68, CEP85L, CERCAM, CERK, CFAP58, CFAP65, CFAP74, CGAS, CHD4, CHD9, CHN1, CHRM3, CHRM5, CHRNA10, CHRNA4, CHST2, CHSY3, CIC, CIITA, CKAP5, CLASP1, CLDN10, CLEC4E, CLEC4F, CLGN, CLIP2, CLN3, CLSTN2, CLTA, CNBP, CNGB1, CNOT1, CNTLN, CNTN4, CNTN5, CNTN6, CNTNAP2, CNTNAP4, CNTNAP5, COL11A1, COL12A1, COL14A1, COL15A1, COL21A1, COL22A1, COL23A1, COL24A1, COL4A1, COL6A3, COL6A5, COL6A6, COLEC11, CORO2B, COTL1, COX10, COX15, COX7B2, CP, CPB1, CPEB3, CPS1, CPT1A, CR1, CRACDL, CRAMP1, CREB5, CREBBP, CREBRF, CRIPTO, CRLF3, CRYBA4, CSMD1, CSMD3, CTCF, CTNNA2, CTNNA3, CTNNBL1, CTNND2, CTSC, CTSL, CUBN, CUL7, CYP4F11, CYP4V2, DAAM1, DAAM2, DAB1, DACH1, DACT1, DAPK1, DBI, DCAF12, DCAKD, DCBLD1, DCC, DCDC1, DCDC2, DCSTAMP, DCTN5, DDRGK1, DDX4, DDX46, DEAF1, DEF8, DENND1C, DENND2A, DENND5A, DEPTOR, DGCR6L, DGKB, DGKI, DGKQ, DHRS3, DHRS7C, DHX8, DIAPH3, DIP2C, DIPK1A, DLGAP1, DLGAP2, DMP1, DMXL2, DNAAF9, DNAH1, DNAH11, DNAH8, DNAH9, DNAJA4, DNAJC1, DNMT1, DOCK1, DOCK2, DOCK3, DOCK5, DOCK6, DOLPP1, DPM2, DPP10, DPP4, DPP6, DPRX, DPT, DPY19L3, DPYD, DPYSL4, DRAM1, DRAP1, DRD2, DSC3, DSCAM, DSCAML1, DSG3, DST, DTNA, DTX1, DUSP11, DUSP16, DUXA, DVL3, DYNC1H1, DYNC2H1, DYRK2, E4F1, EARS2, EBF1, EBF2, ECT2L, EDIL3, EEF1A1, EFCAB8, EGFLAM, EHMT1, EIF2AK3, EIF2B5, EIF4H, ELAVL4, ELF2, ELP4, ENOX1, ENTHD1, ENTREP2, EP300, EP400, EPHA3, EPHA6, EPHB1, EPHX1, EPN2, EPOP, ERBB4, ERC1, ERC2, ESRRG, ETHE1, ETS1, ETV1, ETV5, EVC2, EVI2A, EVL, EXO5, EXOC2, EXOC3L1, EXOC4, EXOSC3, EYA2, EYS, EZH1, EZH2, EZR, F11R, F2RL1, FADS6, FAF1, FAM114A1, FAM117A, FAM135B, FAM171B, FAM227B, FANCI, FARP1, FAS, FASTKD5, FAT1, FAT2, FAT3, FAT4, FBLN2, FBN1, FBXL7, FBXO16, FBXO31, FCHSD1, FEM1C, FFAR1, FGF12, FGFBP3, FGFR1, FHIT, FHOD3, FIBIN, FIP1L1, FLNC, FLYWCH1, FNDC4, FOLR1, FOXK1, FOXO1, FPGT, FPGT-TNNI3K, FRAS1, FREM2, FRMD4A, FRMD4B, FSCN3, FSHR, FSTL4, FSTL5, FTO, FXYD4, FYB1, FZD2, GABBR2, GABRA2, GABRA6, GABRB1, GABRB2, GADD45G, GAL3ST2, GALNT17, GALNTL6, GBE1, GBP5, GBX1, GCKR, GCM1, GCM2, GCNT7, GDF10, GEN1, GET4, GFRAL, GFUS, GIGYF2, GIMAP2, GJD2, GLB1, GLDN, GLOD4, GLRB, GNA13, GNAI3, GNB5, GOLGA2, GOLGB1, GON4L, GPC2, GPC5, GPC6, GPM6A, GPR153, GPR39, GPR84, GPRC6A, GRAMD2B, GREB1, GRHPR, GRIA1, GRIA2, GRIA4, GRID2, GRIK2, GRIN1, GRIN2B, GRIP1, GRM3, GRM5, GRM6, GRM7, GRXCR1, GSDMC, GTPBP2, GUCY1A1, GUCY1B1, H1-3, H1-4, H1-5, H2AC16, H2AC8, H2BC11, H2BC21, H2BC5, H3C2, H3C4, H4C2, H4C4, H4C5, HACL2, HADHA, HAO1, HAS2, HDAC10, HDAC4, HDAC7, HDAC9, HEATR6, HECTD4, HELB, HELZ2, HENMT1, HERC2, HES1, HFM1, HGF, HHIPL1, HIBADH, HLA-DMB, HMBS, HMCN1, HMGA2, HNRNPR, HOMER1, HOOK1, HPS5, HPSE, HR, HS2ST1, HS3ST4, HSD3B7, HSP90B1, HSPB7, HTR4, HUS1, HVCN1, HYDIN, IBTK, IFI27L2, IFT70A, IGF1R, IGFBP1, IGLL5, IGLON5, IGSF9B, IHO1, IL11RA, IL17D, IL1R2, IL4R, ILF3, IMMP2L, IMPG1, ING3, INPP1, INPP4B, INPP5A, INPP5D, IQCH, IQCK, IQGAP2, IRF2BP2, IRF4, IRF8, ISCA2, ITGA4, ITGA8, ITGA9, ITGB5, ITGBL1, ITIH1, ITIH2, ITLN1, ITPR3, ITPRID1, ITSN1, IVNS1ABP, JAG2, JAKMIP2, JHY, KALRN, KANSL1, KANSL3, KAZN, KCND2, KCNG4, KCNIP4, KCNJ16, KCNK18, KCNMA1, KCNQ2, KCNT2, KCNV2, KCTD7, KCTD9, KDM4C, KDM6B, KDM7A, KDR, KHDRBS2, KIAA1217, KIAA1328, KIAA1549, KIF13A, KIF14, KIF1B, KIF24, KIF26B, KIF2B, KIF5C, KIFAP3, KIR3DL1, KIRREL3, KLF17, KLF2, KLHL1, KLHL11, KLHL22, KLHL3, KLHL6, KLRC3, KLRK1, KNDC1, KRT12, KRT26, KRT27, KRTAP4-9, KRTAP5-1, KRTAP5-6, KSR1, KSR2, L3MBTL4, LAMA1, LAMA2, LAMA3, LAMA5, LAMB4, LARP1B, LATS2, LDAH, LDB2, LECT2, LENG1, LENG8, LGALS13, LHFPL3, LHFPL7, LHX8, LIFR, LILRA1, LIMCH1, LIMS2, LIPF, LIPG, LMO2, LNPEP, LOXL3, LPIN3, LPP, LRBA, LRIG1, LRP1, LRP1B, LRP2, LRRC10B, LRRC36, LRRC3B, LRRC66, LRRC73, LRRC8C, LRRIQ1, LRRK2, LRRN1, LRRN2, LRWD1, LSAMP, LTF, LUZP2, LYPD4, LYSMD2, LYST, LYZ, MACC1, MACF1, MACROD2, MAEL, MAGI1, MALRD1, MAMDC2, MAML3, MAN1A1, MAP1B, MAP2, MAP3K1, MAP3K11, MAP3K4, MAP3K6, MAPK10, MAPK14, MAPK7, MAPKAPK3, MAPKAPK5, MASP1, MAT1A, MCL1, MCM6, MCTP1, MDC1, MDGA2, MEAK7, MECOM, MEF2B, MEF2C, MEGF11, MEGF9, MEIS1, MESD, METTL15, METTL25B, MFF, MGAM, MIA2, MICU1, MIGA1, MIPOL1, MISP, MKI67, MKLN1, MKRN2, MLIP, MLLT10, MMP10, MMUT, MNAT1, MNS1, MORC1, MPDZ, MPPED2, MPST, MRC2, MRGBP, MRGPRX1, MRPL33, MRPS35, MSH4, MSI2, MSLN, MSR1, MSRB1, MSRB3, MTCL1, MTMR3, MTNR1A, MTOR, MTTP, MUC16, MUC17, MUC4, MUC5B, MYC, MYCN, MYH6, MYH7, MYO16, MYO18A, MYO5B, MYO7B, MYO9A, MYOCD, MYRF, N4BP3, NAA11, NAA35, NALCN, NALF1, NAPG, NARS1, NAV1, NAV2, NAV3, NBEA, NBEAL1, NCAM1, NCAPG, NCBP3, NCKAP1, NCKAP5, NCOA2, NDST2, NDUFA2, NDUFS4, NDUFS8, NEB, NEBL, NEDD4, NEGR1, NFASC, NFIA, NFIX, NFKB1, NFXL1, NFYC, NKAIN1, NKAIN2, NLRP11, NLRP12, NLRP3, NLRP4, NLRX1, NOL11, NOL4, NOS1AP, NOX4, NPAS3, NPSR1, NPTN, NPTXR, NR1H4, NR3C1, NR3C2, NR5A2, NRG1, NRG4, NRXN1, NRXN3, NSD1, NSRP1, NTMT2, NTRK2, NTRK3, NTSR2, NUDCD1, NUP160, NUP210, NXNL2, NXPE1, NXPE2, NXPH1, OBSCN, OBSL1, ODR4, OPCML, OPN4, OPN5, OPRM1, OR10A5, OR10J5, OR10V1, OR13G1, OR1A2, OR1L1, OR1L6, OR2F1, OR4S2, OR52E2, OR56A1, OR5M1, OR5W2, OR8K3, ORMDL1, OSBP2, OSBPL3, OSBPL5, OSBPL9, OTOGL, OTUD7B, OXER1, OXR1, OXSR1, P2RX6, PADI4, PALM2AKAP2, PAM, PANX2, PAPOLG, PARD3, PARD3B, PARP14, PASD1, PASK, PATJ, PATZ1, PAX5, PAXBP1, PCBP2, PCBP3, PCDH10, PCDH15, PCDH17, PCDH18, PCDH7, PCDH9, PCDHA1, PCDHGA1, PCLO, PCNX3, PCSK5, PCYT1A, PDE10A, PDE1A, PDE1C, PDE3B, PDE4D, PDGFC, PDHA2, PDIK1L, PDLIM5, PDYN, PDZD2, PDZD8, PDZK1, PEBP1, PEBP4, PEX14, PFKM, PGBD2, PGC, PHACTR1, PHF3, PHYH, PIDD1, PIEZO2, PIGG, PIGN, PIGU, PIM1, PITPNM3, PKHD1, PKHD1L1, PKN2, PKP1, PLA2G4A, PLAGL1, PLCB1, PLCB4, PLCE1, PLCXD3, PLEKHA2, PLEKHG3, PLIN3, PLOD2, PLOD3, PLXDC2, PLXNA4, PLXNB1, PNKD, PNLIP, PNMA2, POGLUT2, POLN, POLR1F, POT1, POU2AF1, PPDPF, PPFIA2, PPFIBP2, PPID, PPM1D, PPP1R3A, PPP2R2C, PPP2R5C, PPP3R1, PPP4R3A, PPP4R3B, PRAG1, PRCC, PRDM10, PRDM13, PRDM15, PRDM16, PRDM9, PRICKLE2, PRKCE, PRKCQ, PRKCZ, PRKN, PRMT1, PROM2, PROS1, PRPF38A, PRPF6, PRR14L, PRRC2B, PRRC2C, PRRX2, PRSS12, PRSS16, PRSS23, PSAPL1, PSD3, PSG2, PSMD11, PTCD3, PTCH1, PTCHD3, PTCHD4, PTDSS1, PTGS1, PTH2R, PTK2, PTPDC1, PTPN1, PTPRB, PTPRD, PTPRF, PTPRG, PTPRK, PTPRM, PTPRN2, PXDNL, R3HDM1, RAB27A, RAB27B, RAB6B, RAB7A, RAD51D, RAD54B, RAD54L2, RADIL, RAI14, RALGAPA2, RALGAPB, RANBP17, RAP1B, RAPGEF2, RASSF6, RB1, RBFOX1, RBM23, RBM24, RBMS1, RBPJL, RCC2, RCOR1, RDH14, REEP1, REL, RELN, REN, RERGL, RETREG1, REV1, RFLNA, RFWD3, RFX6, RFXAP, RGPD4, RGS19, RGS22, RHBDF2, RHOA, RHOBTB1, RHOJ, RIC8A, RICTOR, RIMS2, RIOX2, RIT2, RITA1, RMDN2, RMI2, RND2, RNF111, RNF182, RNF19A, RNF220, RNF41, RNLS, ROBO1, ROBO2, RORA, RORC, RP1, RP1L1, RPH3A, RPH3AL, RPL5, RPP25L, RPRD2, RPS19, RPS6KA2, RRAGC, RRAGD, RSF1, RSPH14, RSRP1, RTL6, RTN1, RTN4RL2, RUFY3, RUNDC3B, RUNX1T1, RUSC1, RYR1, RYR2, RYR3, SACK1B, SALL1, SALL3, SARNP, SAV1, SBF1, SBSPON, SCAF8, SCARA3, SCARA5, SCMH1, SCN11A, SCN2A, SCN5A, SCN7A, SCUBE3, SDC2, SEC14L5, SEC24C, SELENOI, SEMA3A, SEMA3C, SEMA3D, SEMA4D, SEMA5A, SEMA6D, SERPINB13, SETBP1, SETD1A, SETD5, SFI1, SFMBT1, SFRP1, SFXN5, SGCD, SGCZ, SGK1, SH2B3, SH2D4B, SH2D5, SH3BP4, SH3TC2, SHANK2, SHC3, SHFL, SHISA6, SHLD1, SHMT2, SHPK, SI, SIL1, SIM1, SIN3A, SIPA1L2, SIPA1L3, SIRPA, SIRT7, SKAP1, SKI, SKIDA1, SLA, SLAMF8, SLC15A4, SLC19A3, SLC22A31, SLC24A3, SLC25A13, SLC25A27, SLC25A48, SLC26A2, SLC26A4, SLC27A6, SLC28A1, SLC2A2, SLC2A4, SLC35D1, SLC38A12, SLC39A12, SLC41A2, SLC43A2, SLC43A3, SLC4A4, SLC4A7, SLC4A8, SLC5A6, SLC5A7, SLC5A9, SLC67A2, SLC6A13, SLC6A15, SLC6A2, SLC6A3, SLC7A1, SLC7A13, SLCO4A1, SLCO5A1, SLITRK1, SLITRK3, SMAP1, SMARCB1, SMC1B, SMG1, SMO, SMURF2, SND1, SNTG1, SNX8, SNX9, SORCS1, SORCS3, SORL1, SORT1, SOX6, SP140, SPAG16, SPATA17, SPATS1, SPEG, SPG11, SPIDR, SPMAP2L, SPOCD1, SPON1, SPTB, SPTBN2, SRGAP1, SRRD, SRRT, SSH1, SSRP1, ST6GAL1, ST6GALNAC1, ST8SIA4, STARD9, STAT3, STAT4, STAT6, STIP1, STK32B, STK40, STPG2, STX1A, STX3, SUCLA2, SUDS3, SUFU, SUGCT, SULT4A1, SUMF1, SVEP1, SWAP70, SYN2, SYNCRIP, SYNJ2, SYNPO2, SYT1, SZT2, TAF4B, TAFA1, TASOR, TBC1D12, TBC1D16, TBC1D24, TBC1D5, TBCEL, TBP, TBX15, TBX20, TCERG1L, TCF20, TCF4, TCOF1, TDO2, TDRD10, TDRD9, TEAD2, TECRL, TEK, TENM2, TENM3, TENM4, TENT5A, TEP1, TFAP2D, TFDP1, TGFBR2, TGM3, TGM5, TGM7, THAP12, THBS1, THNSL1, THSD7B, TIAM1, TIAM2, TIFAB, TJP2, TLN2, TLR2, TM7SF2, TMBIM4, TMC1, TMCC3, TMED3, TMEM117, TMEM131, TMEM132C, TMEM132D, TMEM163, TMEM184B, TMEM192, TMEM212, TMEM245, TMEM260, TMEM45A, TMEM63A, TMEM74B, TMTC1, TMTC2, TNC, TNFAIP2, TNFAIP3, TNFRSF14, TNKS, TNNI1, TP53, TPO, TPR, TRAF6, TRAT1, TRDN, TRIM16, TRIM22, TRIM33, TRIM43, TRIM45, TRIM51, TRPM3, TRPM4, TRPS1, TRPV4, TSG101, TSPAN8, TSPEAR, TSPOAP1, TSR1, TSSK6, TTC28, TTC39C, TTC7B, TTLL2, TTN, TUBB1, TUFT1, TVP23A, TXNL4A, TYW2, UBE2H, UBE2V2, UBE3D, UGT1A10, UGT2A1, UNC13C, UNC5B, UNC5D, UNC79, UNC80, UPF1, UPK3B, URAD, URM1, USP24, USP34, USP54, UTRN, VAT1L, VAV3, VCL, VGLL4, VN1R2, VPREB1, VPS13C, VPS8, VRK1, VWA2, VWA3B, VWDE, WAC, WDFY3, WDPCP, WDR1, WDR31, WDR36, WDR54, WDR72, WDTC1, WNK2, WNT6, WRNIP1, WWC1, WWOX, XIRP2, XKR4, XKR6, XPC, XPO1, XPR1, XYLT1, YEATS2, YES1, ZAR1L, ZBTB20, ZBTB41, ZBTB44, ZBTB46, ZBTB48, ZBTB7C, ZC3H11D, ZC3H15, ZCWPW2, ZDHHC14, ZEB2, ZFAT, ZFHX3, ZFHX4, ZFP36L1, ZFPM2, ZHX2, ZMAT3, ZMYM4, ZMYND8, ZNF146, ZNF165, ZNF17, ZNF202, ZNF214, ZNF221, ZNF266, ZNF385B, ZNF385D, ZNF391, ZNF423, ZNF432, ZNF438, ZNF490, ZNF491, ZNF492, ZNF502, ZNF528, ZNF568, ZNF574, ZNF577, ZNF598, ZNF608, ZNF646, ZNF665, ZNF675, ZNF679, ZNF692, ZNF704, ZNF728, ZNF747, ZNF780B, ZNF786, ZNF80, ZNF804A, ZNF835, ZNHIT1, ZNRF3, ZSCAN1, ZSWIM2, ZYG11B, ZZEF1

Column: pmed.1002197.s031.xlsx-capseq_-_86_genes-Genes_in_which_the_coding_sequence_was_sequenced_and_analyzed_in_the_capture_sequencing_cohort_and_criteria_by_which_they_were_selected
Caption: Capture sequencing gene panel (86 genes, coding region sequenced).Genes in which the coding sequence was sequenced and analyzed in the extension cohort, and criteria by which they were selected.(XLSX)  Click here for additional data file
Genes (86): ACTB, ARHGEF1, ARID1A, ARID1B, ATP6AP1, ATP6V1B2, B2M, BCL10, BCL2, BCL6, BCL7A, BCR, BTG1, BTG2, CARD11, CCL23, CCND3, CD58, CD70, CD79B, CD83, CDC50A, CHD8, CIITA, CREBBP, CTSS, DNAH9, DTX1, EBF1, EBF3, EEF1A1, EP300, EVI2A, EZH2, FAS, FAT4, FOXO1, GNA13, GNAI2, H1-2, H1-4, H1-5, H2AC17, HLA-DMB, HVCN1, ID3, IKZF3, IL4R, IRF4, IRF8, ITPKB, KLHL6, KMT2C, KMT2D, LRRC7, MEF2B, MEF2C, MKI67, MYC, MYD88, MYOM2, NLRC5, NOTCH1, NOTCH2, P2RY8, PIM1, POU2AF1, PTPN1, RFX5, RHOA, RRAGC, S1PR2, SGK1, SMARCA4, SOCS1, STAT3, STAT6, TCF3, TLR2, TNFAIP3, TNFRSF14, TP53, UNC5C, UPF1, XBP1, ZFP36L1

Column: pmed.1002197.s032.xlsx-Sheet1-Genes_in_which_the_5_sequences_were_analzyed_for_coding_and_non-coding_mutations
Caption: Capture sequencing gene panel (20 genes, 5′ regions sequenced).Genes in which the 5′ sequences were analyzed for coding and non-coding mutations.(XLSX)  Click here for additional data file
Genes (20): BACH2, BCL2, BCL6, BCL7A, BCR, BPTF, BTG1, BTG2, CD83, CIITA, CXCR4, IRF8, LTB, MYC, PAX5, PIM1, RHOH, SOCS1, TCL1A, TMSB4X

Column: pmed.1002197.s030.xlsx-Sheet1-Unnamed_1
Caption: Primers and probes for digital droplet PCR.(XLSX)  Click here for additional data file
Genes (8): ARID1A, ATP6V1B2, CCND3, CD58, CD83, IL11RA, IRF4, LRP1B
